Paper: PMC11066145
Source: Rummagene, which extracts columns of genes from supplementary tables. Genes are given as human symbols even where the study used another organism, and not in the table's order.

Column: main.nxml-Table_4-Gen
Genes (8): BAG6 C6orf47 CLIC1 GPANK1 MSH5 PPT2 PRB3 WHR1
